Paper: PMC5028722
Gene lists read by software from the paper's tables and supplementary files (Rummagene). Names were converted to human gene symbols, whatever the organism studied; row order is not kept.

Column: fimmu-07-00357.nxml--Patient
Caption: above 38 variants, we performed a targeted search for rare, non-synonymous coding variants in 2**5**  76 rare (ExAC MAF <1%) non-synonymous and putative LoF variants found in known 252 PID genes in our 11 patientsATMDOCK8STIM1*C6DNMT3BVPS13BSP110AP3B1*CFBTPP1CD81SPINK5IL7RMVK*CFHR1IL2RA*MASP2BLMPRKDCTAP2ISG15RNF168NBN*C8GTLR3*CFHSLC29A3*C5RTEL1*C9TTC7ABLNKIL21RCARD9IL12BUNC13DNOD2TERTUNC119TMC6IKBKBSLC37A4ORAI1APOL1*C1QALRBA*CR2LYSTHAhetNCF2IFNGR1TCN2*CD46*C7BTKRFX5POLEIL12RB1MAGT1PLCG2*CFI
Genes (7): RPS15, PSMD1, RPS17, RPS13, RPS20, RPS16, RPS23

Column: fimmu-07-00357.nxml--Gene
Genes (47): IL7R, ORAI1, VPS13B, POLE, NOD2, DOCK8, LRBA, MVK, SPINK5, DNMT3B, PLCG2, RFX5, SLC37A4, BLNK, ATM, PRKDC, CARD9, NBN, NCF2, UNC13D, MAGT1, BLM, IFNGR1, RTEL1, BTK, APOL1, IL12B, AP3B1, STIM1, TERT, IL2RA, TMC6, TPP1, TAP2, IKBKB, TCN2, TTC7A, SP110, IL21R, TLR3, LYST, SLC29A3, RNF168, CD81, UNC119, ISG15, IL12RB1

Column: fimmu-07-00357.nxml--Position
Genes (8): GCNA, SOX1, HUWE1, AMMECR1, DCAF8L1, SHROOM2, DNMT3B, PJA1
